Paper: PMC8474928
Gene lists read by software from the paper's tables and supplementary files (Rummagene). Names were converted to human gene symbols, whatever the organism studied; row order is not kept.

Column: 12943_2021_1408_MOESM1_ESM.docx-0-Official_symbol; 12943_2021_1408_MOESM1_ESM.docx-2-M6A_regulators
Caption: We curated a catalog of 30 m6A regulators, including **1**  Additional file 1: Supplementary Table S1. The descriptions of 30 m6A regulators enrolled in this study. Supplementary Table S2. Primer sequences of cell line samples for qPCR. Supplementary Table S3. The optimum cutoff survival analysis of 30 m6A regulators in the International Cohort. Supplementary Table S4. Clinical characteristics of the patients from multiple institutions. Supplementary Table S5. Primer sequences of FFPE samples for qPCR
Genes (30): YTHDF3 FMR1 ZC3H13 RBM15B CBLL1 PRRC2A HNRNPA2B1 ELAVL1 EIF3A METTL5 IGF2BP3 YTHDC1 RBM15 ALKBH5 YTHDF2 METTL16 IGF2BP1 METTL3 FTO WTAP IGF2BP2 ZCCHC4 G3BP2 VIRMA YTHDF1 HNRNPC YTHDC2 G3BP1 METTL14 RBMX

Column: 12943_2021_1408_MOESM1_ESM.docx-4-Gene_Name
Genes (12): METTL5 GAPDH IGF2BP2 PRRC2A ZCCHC4 IGF2BP3 YTHDC2 RBM15B ALKBH5 IGF2BP1 METTL14 G3BP1
